Paper: PMC10193187
Source: Rummagene, which extracts columns of genes from supplementary tables. Genes are given as human symbols even where the study used another organism, and not in the table's order.

Column: jamanetwopen-e2313734-s002.xlsx-eTable_2-Unnamed_13
Caption: eTable 1. Mendelian Randomization Results From EABD-Diagnosed Data SeteTable 2. Information of Genetic Instrumental Variables for High-Density Lipoprotein CholesteroleTable 3. Mendelian Randomization Results From EADB Dataset Excluding the Entire UKB  Click here for additional data file
Genes (374): A4GALT, ABCA1, ABCA8, ABCG1, ADAMTS4, ADCY5, ADGRG1, AFF1, AFF3, AGBL3, AHR, AKAP6, AKNA, ALPK2, AMPD3, ANGPTL4, AOC1, AP1G1, APOB, APOD, APOL6, ARG1, ARID1A, ARL15, ATF1, ATOSA, ATP5MC1, ATXN1, AUH, BAHD1, BANP, BCL2L11, BDNF, BMP7, BMPR1A, BNC2, BRD3, CCND3, CD300LG, CDC25A, CDCA2, CELSR2, CENPE, CENPP, CEP57L1, CEP68, CERS2, CETP, CFAP161, CHLSN, CIBAR2, CITED2, CMIP, CNIH4, CNOT1, CNPY3, CNTN2, COBLL1, COG5, COL18A1, COLEC11, COPB1, CORO1B, COX7A2L, CPD, CPNE4, CPS1, CPT1A, CREB3L1, CRTAC1, CSTPP1, CTBP2, CUL4A, CUX1, CYP26A1, CYTH1, DAB2, DAGLB, DCST2, DENND4C, DGKG, DHX15, DHX37, DMGDH, DOCK6, DOCK7, DYM, EBF1, EEPD1, EIF2B5, EIF4E, EIF4E3, ELL, EMSY, EPB42, ERLIN1, ETV5, FADS2, FAM117B, FAM13A, FANCL, FBLN7, FFAR4, FLT3, FNDC3A, FOLH1, FOXN2, FOXN3, FRK, FST, FTO, FUS, G3BP2, GADD45G, GALNT2, GAREM1, GIMAP6, GJA1, GLUL, GNAO1, GNAS, GNG7, GPAM, GPIHBP1, GPR149, GRIA1, GTF2A1, H2BC21, HDAC5, HDLBP, HES4, HIVEP2, HK1, HLA-B, HLF, HM13, HNF4A, HNRNPUL1, HPD, HSD17B12, HSPA4, IFIH1, IKZF1, ILRUN, INTS10, IP6K3, IQCF1, IQGAP2, IRF2BP2, IRF8, IRS1, JMJD1C, KAT5, KBTBD6, KCNB2, KCNJ2, KCNK10, KCNK5, KIT, KLF14, KMT2A, LBH, LCORL, LEKR1, LEPR, LILRA3, LIN54, LINGO2, LIPC, LIPG, LONRF1, LPAR5, LPL, LRRC55, MAFA, MAP2K7, MAP3K5, MAPK8IP1, MAPT, MC4R, MCUB, MEIS1, MEOX2, MIDEAS, MLF2, MORC1, MPPED2, MSRA, MT1A, MT4, MTARC1, MXD4, MYBPC3, MYL3, MYO1H, MYO5B, MYOZ2, NAE1, NANS, NCOA2, NCOA3, NCOA5, NCOR2, NDN, NDUFAF6, NFIA, NFIB, NFIC, NID2, NISCH, NPC1, NR1I2, NRP1, NUCKS1, NUDT12, NUFIP1, NUP93, NWD2, NYAP2, OPRL1, OR13D1, OR4C12, OR4C13, OR4C5, OR9G4, PABPC4, PACRG, PAX1, PDE3A, PDE4D, PDGFC, PDP2, PDXDC1, PEMT, PER1, PGS1, PIAS4, PIK3R1, PJA2, PLA2G12B, PLAUR, PLLP, PLTP, PMAIP1, PNP, POC5, POLR2D, PON1, POU3F2, PPARG, PPARGC1B, PPP2R1B, PPP2R5A, PRKAG3, PRR12, PRRC2C, PSKH1, PSMD8, PTPN11, PTPRR, PTPRU, PTTG1IP, R3HDM1, RAB25, RAB5B, RABEP2, RAD51B, RAF1, RALY, RANBP17, RAPGEFL1, RBM6, RBMS1, REV3L, RIT2, RNF145, RPS6KL1, RRBP1, RREB1, RSPO3, SCARB1, SCGN, SDC1, SEC14L6, SEC23IP, SEC61B, SEMA7A, SGCZ, SH2B3, SH3YL1, SIK3, SKAP1, SLC12A2, SLC16A9, SLC25A29, SLC39A8, SLC67A1, SMAD1, SMC2, SMIM20, SNTB1, SNX10, SNX24, SOX7, SPC24, SPG11, SPIC, SPINK8, SRRM1, SSH3, SSPN, STARD3, STARD3NL, STON1-GTF2A1L, SULF2, SURF6, TANGO6, TBC1D13, TCEA3, TCF15, TCP11, TERT, TET2, TEX35, TF, THOC5, TMEM106B, TMEM120B, TMEM151A, TMEM163, TMPRSS11E, TMTC2, TNFAIP8, TP53BP1, TPM1, TPRA1, TRAF3, TRANK1, TRIB1, TRIM31, TRIM48, TRIM5, TRPC4AP, TRPS1, TTC39B, TUBG1, TYRO3, U2AF2, UBASH3B, UBE2K, UBE2L3, UBXN7, UGT2B15, UNC5D, VCAN, VEGFA, VGLL3, VIM, VMA12, VPS11, VPS53, WIPI1, WNT9A, YTHDF3, ZBTB20, ZC3H4, ZFP64, ZFP91, ZFPM2, ZIM2, ZMIZ1, ZNF165, ZNF608, ZNF648
